Paper: PMC5976644
Gene lists read by software from the paper's tables and supplementary files (Rummagene). Names were converted to human gene symbols, whatever the organism studied; row order is not kept.

Column: 41598_2018_26525_MOESM1_ESM.docx-1-hsa-miR-122-5p
Caption: It is possible that the changes in circulating miRNAs, hsa-miR-**1**  Supplemental Table
Genes (19): ANKH, BMP2K, CA10, CD44, CNR2, CYP3A4, ESR1, FSHB, GH1, IGF1R, INSL3, LRP6, MAPK1, PTHLH, RUNX2, SPARC, TNFRSF1B, TSC22D3, VDR

Column: 41598_2018_26525_MOESM1_ESM.docx-1-hsa-miR-4516
Caption: It is possible that the changes in circulating miRNAs, hsa-miR-**1**  Supplemental Table
Genes (21): AR, BMP2K, CD47, CNR1, CYP17A1, CYP19A1, FSHB, IGF1R, KIT, LTF, MAPK3, MTHFR, PLOD1, PTHLH, RUNX2, SLC22A11, SPARC, THBS1, TRAF6, TSC22D3, VDR
